Paper: PMC9395605
Gene lists read by software from the paper's tables and supplementary files (Rummagene). Names were converted to human gene symbols, whatever the organism studied; row order is not kept.

Column: Table_1.docx-0-Gene
Caption: Analyses of cattle-yak testis m6A status were performed using appropriate primers (**Supplementary Table S1**)  Click here for additional data file
Genes (26): ALKBH5, CHFR, CNST, CPPED1, CREB1, FTO, FZD8, GAPDH, GRAMD1A, METTL14, METTL3, NFE2L3, PCYOX1L, PXT1, RBM15, SPATA18, SYCP2, TFAM, VIRMA, WTAP, YTHDC1, YTHDC2, YTHDF1, YTHDF2, YTHDF3, ZC3H13
